Paper: PMC11889232
Source: Rummagene, which extracts columns of genes from supplementary tables. Genes are given as human symbols even where the study used another organism, and not in the table's order.

Column: 41467_2025_57096_MOESM6_ESM.xlsx-Figure_3e_Violin_plots_HSC1-Figure_3e_Violin_plots_of_HSC-1
Genes (12): ADGRG6, ZBTB4, CRHBP, MPL, SOCS2, BEX1, DLK1, MLLT3, MECOM, HLF, ATP1B1, KLF4
